Paper: PMC12019016
Gene lists read by software from the paper's tables and supplementary files (Rummagene). Names were converted to human gene symbols, whatever the organism studied; row order is not kept.

Column: main.nxml-Table_2-Genes
Genes (34): ADH6, ARRB1, BIN2, CCDC88C, CEP41, DCP2, DLST, EXOC2, FCGBP, GRIK2, GSN, HOXB3, KCNIP4, KCNMA1, MCC, MGAT5B, MTHFR, MYOM3, NACC2, OSBPL5, OSR2, PAWR, PFKFB3, PIBF1, PIK3R5, PPFIBP1, RANBP3, SLC7A11, TBC1D1, TMPRSS11A, TNRC18, TRPV3, USP6NL, VRK2

Column: mmc1.docx-0-Supplementary_Table_1_Differentially_methylation_positions_identified_through_epigenome-wide_discovery_analysis_in_the_training_data_n_164_CpGs_2
Genes (18): ADH6, BIN2, CELF2, CEP68, EBF1, GNS, ITGA2, KDM4B, MBNL1, MSI2, MTHFR, PAWR, PHGDH, RANBP3, RBM20, SF1, TENT5A, ZNRF3

Column: mmc1.docx-1-Supplementary_Table_1_continued_2
Genes (22): AOAH, ARID3A, CCL26, CD72, CEP41, CLEC16A, DTD1, HOXB4, IQCE, KCNIP4, KDM2A, MCC, MYH9, RFTN1, SH2D4A, SLC7A11, SMG6, TBC1D1, TPRA1, TTLL5, USP6NL, VRK2

Column: mmc1.docx-4-Supplementary_Table_1_continued_2
Genes (20): ARRB1, CASP8, DCP2, FAM234A, GRK2, HDGF, JDP2, KCNMA1, MAP1A, MORC2, PHGDH, PLCXD2, PPFIBP1, PRKCE, PTGER2, SLC11A1, SOCS3, STK24, TRPV3, WDR27

Column: mmc1.docx-5-Supplementary_Table_2_CpGs_used_for_the_elaborate_multifactorial_model_in_Figure_3C_n_44_CpGs_2
Genes (27): BIN2, CCDC88C, CEP41, DCP2, DLST, EXOC2, FCGBP, GRIK2, GSN, HOXB3, KCNIP4, MCC, MTHFR, MYOM3, NACC2, OSBPL5, OSR2, PAWR, PIBF1, PIK3R5, PPFIBP1, RANBP3, TBC1D1, TMPRSS11A, TRPV3, USP6NL, VRK2

Column: mmc1.docx-6-Supplementary_Table_3_Hypermethylated_CpGs_selected_for_the_CpG_only_model_n_42_CpGs_2
Genes (16): BIN2, CCDC88C, CEP41, FCGBP, GSN, JARID2, KCNIP4, KDM4B, MTHFR, MYOM3, PDZD2, RANBP3, SF1, SLC7A11, TBC1D1, ZNRF3

Column: mmc1.docx-8-Supplementary_Table_4_Hypermethylated_CpGs_used_for_multifactorial_modeling_together_with_demographic_and_clinical_data_n_40_CpGs_2
Genes (13): BIN2, CCDC88C, CEP41, GSN, KCNIP4, KDM4B, MTHFR, PDZD2, RANBP3, SF1, SLC7A11, TBC1D1, ZNRF3

Column: mmc1.docx-9-Supplementary_Table_4_continued_2
Genes (7): DCP2, FCGBP, GRIK2, JARID2, MYOM3, PIK3R5, TRPV3

Column: mmc1.docx-10-Supplementary_Table_5_CpGs_used_for_multifactorial_modeling_among_participants_with_genetic_data_n_38_CpGs_2
Genes (16): BIN2, CCDC88C, CEP41, FCGBP, GRIK2, GSN, KCNIP4, KDM4B, MTHFR, MYOM3, PDZD2, PIK3R5, RANBP3, SF1, SLC7A11, ZNRF3
